Paper: PMC11521820
Gene lists read by software from the paper's tables and supplementary files (Rummagene). Names were converted to human gene symbols, whatever the organism studied; row order is not kept.

Column: Table1.xlsx-Sheet_1-Only_CTD_Gene
Genes (128): GPX1, OGG1, INPPL1, BCL2L11, HPX, PRKCA, PTGS2, MAP3K5, FAS, CD36, S100A6, IFNG, USP48, CPT1B, ACOX1, ALPK1, HIF1A, GRB14, PRKCE, PCSK2, COL4A1, BHMT, CMIP, NFKB1, KL, RELA, ACOT1, HECTD4, PEPD, EDNRB, FOXO3, MAEA, MMP9, HSD11B1, CYP1A2, ATP2A3, CYP1A1, HK1, TNFRSF1A, CPT1A, PPARA, ADAMTS9, PKLR, PCK1, TGFBR2, MT-CO2, HBA1, AGTR2, ADRB1, PAM, MMP2, TP53, SLC1A2, CAV1, JAZF1, EGFR, CASP3, ESRRA, PRKCD, CTSD, CYBA, NOS2, TXNIP, ATP2A2, TNFRSF1B, MT-ND1, CASP8, NUS1, ID1, EDNRA, RAC1, MT-ATP6, PRKCB, NR1I2, ADCY5, TIMP2, ITGA1, MT2A, MAT1A, NR1I3, AKT1, GNB3, FN1, BAX, BCL2, MRAS, NOS1, GPAM, GCKR, CCND2, CD68, RNF6, CYBB, PAX6, KDR, GSTM1, TGFBI, NOTCH2, AUTS2, CX3CL1, DDIT3, SREBF1, TIMP1, C3, EDN1, ATF3, MPO, CBS, SFRP4, BCL2L1, PDK4, THBS2, SOD1, HP, MFN2, CDO1, ECE1, ETS1, VDAC1, CDKN1A, AOC3, PSMD6, REN, SPP1, SIRT1, GSR, ST6GAL1, GAS6

Column: Table1.xlsx-Sheet_1-Only_GeneCards_Gene
Genes (73): FOXP3, SLC19A2, PLAGL1, FOXC2, MTHFR, AGTR1, IFIH1, AGPAT2, C12orf43, UCP3, CTLA4, PTF1A, PRMT7, HLA-DQA1, APOE, DPP4, APPL1, TBC1D4, HFE, PLIN1, IER3IP1, PTPN22, AKR1B1, BLK, INS-IGF2, RBP4, EIF2AK3, SLC29A3, FTO, ZFP57, INS, NEUROG3, KCNQ1, PTPRN, APOA1, PIK3R1, IL1RN, TH, TFR2, GAD2, PCSK1, GAD1, GHRL, IGFBP1, ITPR3, SUMO4, SOCS1, RFX6, HLA-DQB1, GATA6, OAS1, ALB, AVP, CDKAL1, AVPR2, HLA-DRB1, AGER, IL2RA, CDKN2A, VDR, EPO, APOB, AQP2, RBPJ, IGF1, CDKN2B, LPL, DNAJC3, IGF2, DCAF17, RBPJL, CCR5, CEL

Column: Table1.xlsx-Sheet_1-Only_GSEA_Gene
Genes (148): CNGA1, RGR, ARL2BP, XRCC4, BUD23, KIAA1549, CNGB1, LIMK1, POLR3A, PRPF3, BLM, BBS1, CLIP2, AR, PRPF6, ZNF408, STX1A, DYRK1B, PCARE, IDH3A, DMXL2, MT-ND5, SIN3A, CC2D2A, DHX38, CA4, THRB, NR2E3, LRAT, PLCD1, IFT140, RLBP1, ATM, IDH3B, NPAP1, PDE6A, PNPLA6, ARHGEF18, EYS, LMF1, SNRNP200, RPGR, PRPF8, LRP6, OFD1, RDH12, CRX, CERKL, TMEM270, ABCA4, MKRN3, RP2, ELN, METTL27, TOPORS, CNBP, IMPG1, TTC8, EIF4H, GTF2IRD1, BBS2, NEK2, CTNNB1, CEP19, CLCNKB, PDE6B, MT-ND4, GLRX5, SEMA4A, HERC2, IFT88, MT-CO3, SLC12A3, AMACR, MT-CO2, RFC2, RPE65, MAK, PRPH2, BAZ1B, DNAJC30, RHO, AGBL5, MOG, PRPF4, RP1, RP1L1, CTRC, IFT172, POLA1, PEX10, POMGNT1, IMPG2, GUCA1B, REEP6, BCL7B, ARL3, TBL2, GTF2IRD2, MAGEL2, TUB, KIZ, FKBP6, NRL, ARL6, SLC7A14, SIM1, FSCN2, MERTK, AHI1, FBN1, MT-CO1, LIG4, RBP3, ROM1, SAG, KLHL7, CRB1, FAM161A, DNMT1, AIP, PROM1, GTF2I, CDHR1, PCNT, CLRN1, DHDDS, PRPF31, USH2A, RP9, MLXIPL, BMP6, CYP19A1, IMPDH1, ZNF513, HGSNAT, PDE6G, MT-ND6, CARS1, CPE, SCAPER, PRCD, SPATA7, TULP1, VPS37D, STUB1, AHR, BEST1

Column: Table1.xlsx-Sheet_1-CTD_Gene_AND_GeneCards_Gene_NOT_GSEA_Gene
Genes (32): PON1, CCL2, SLC2A4, GCG, NOS3, CRP, SOD2, STAT3, VEGFA, ACE, POMC, TNF, LEP, IL1B, TGFB1, ADIPOQ, UCP2, CP, HHEX, LEPR, SLC2A1, GLIS3, IAPP, CAPN10, SERPINE1, PPARGC1A, ICAM1, ADRB3, GLP1R, IL10, CISD2, AGT

Column: Table1.xlsx-Sheet_1-GeneCards_Gene_AND_GSEA_Gene_NOT_CTD_Gene
Genes (20): SPINK1, MTNR1B, PAX4, MT-ND1, MC4R, PPP1R3A, ALMS1, KLF11, GCGR, MAPK8IP1, NEUROD1, BSCL2, WRN, MAFA, SLC30A8, CELA2A, LMNA, IGF2BP2, HNF1B, MEN1

Column: Table1.xlsx-Sheet_1-CTD_Gene_AND_GeneCards_Gene_AND_GSEA_Gene
Genes (22): ENPP1, AKT2, GCK, IRS2, IRS1, SLC2A2, PPARG, GPD2, CAT, ABCC8, HNF1A, LIPC, KCNJ11, RETN, WFS1, INSR, TCF7L2, PTPN1, HNF4A, PDX1, HMGA1, IL6
